Paper: PMC12442888 (part 1 of 2)
Gene lists read by software from the paper's tables and supplementary files (Rummagene). Names were converted to human gene symbols, whatever the organism studied; row order is not kept.

Column: Table_1.xlsx-S3-Supplementary_Table_3_List_of_genes_in_heatmap_clusters_with_log₂FC_2_and_FDR_0_05
Genes (605): ACAN, ADAM11, ADAM22, ADAMTS16, ADARB2, ADGRB3, ADRA1B, AGMO, AGR2, AIFM3, AJAP1, ALDH1L1, ALX3, ANKEF1, ANKFN1, ANKRD34A, ANKRD34C, ANO4, APLN, AQP4, ARHGAP36, ARHGDIG, ARHGEF5, ARPP21, ARX, ASAH2, ASB18, ASB4, ASIC2, ASPHD1, ASPNAT, ASTN2, ATP10B, ATP13A4, ATP2B2, ATP6V1C2, ATP6V1G2, ATP8A2, AVP, AVPR1B, B3GAT2, B3GNT7, BBOX1, BCAN, BCAS1, BDNF, BEAN1, BFSP2, BRINP3, C10orf105, C10orf90, C11orf52, C11orf87, C11orf97, C1QL1, C1QL2, C2orf80, C3orf80, C6, CA14, CA7, CACNA1A, CACNA1G, CACNA2D3, CACNG2, CACNG3, CACNG8, CALB2, CALCR, CAMK2A, CAPN6, CATSPERZ, CBLN1, CBLN4, CCDC136, CCKBR, CCN6, CDH1, CDH18, CDH8, CDHR1, CDK5R1, CFAP100, CFAP161, CFAP65, CGA, CHRNA2, CHRNA4, CHRNA5, CHRNA6, CHRNB3, CHST8, CIBAR2, CIMIP1, CIST1, CLCA2, CLDN4, CLDN8, CLDN9, CLEC2L, CLVS1, CMTM5, CNR1, CNTN2, CNTN6, COL11A2, COL25A1, COL9A1, COL9A2, CPNE4, CPNE5, CPNE6, CRB1, CRB2, CREG2, CRH, CRHBP, CRTAC1, CRYBB2, CRYZL1, CSMD1, CX3CR1, CYP46A1, CYTL1, DACT2, DAO, DBX2, DCHS2, DDN, DGKK, DIO2, DLGAP1, DLGAP3, DLK1, DLX1, DLX6, DMRTA2, DNAI1, DOC2A, DOK5, DOK6, DPYSL4, DRAXIN, DRD1, DSCAML1, DTNA, E2F7, ECEL1, EDDM13, EDIL3, ELAVL2, ELFN2, ELOVL2, EMX2, ENTREP2, EPHA10, EPHA4, EPHA5, ERBB4, ERMN, ESRP1, ESRP2, ETNPPL, EVI2A, EXTL1, EYA4, F5, FA2H, FABP7, FAM135B, FAM181B, FAM216B, FBN2, FBXO41, FEZF1, FGFR3, FIBCD1, FLT3, FNDC5, FNDC9, FOXB1, FOXJ1, FOXL2, FREM1, FRMPD3, FRMPD4, FSHB, FSTL5, FUT2, GABBR2, GABRA1, GABRA2, GABRA3, GABRA5, GABRB2, GABRD, GABRE, GABRG1, GABRG2, GABRQ, GAD1, GAD2, GAL3ST3, GALNT14, GALNTL6, GDA, GDF10, GDPD2, GFAP, GH1, GHRH, GHRHR, GJB1, GJB6, GJC2, GLP1R, GLRA1, GLRA2, GLRB, GLT1D1, GNAL, GNG3, GNGT1, GPC2, GPC5, GPM6A, GPR101, GPR12, GPR143, GPR162, GPR17, GPR26, GPR37L1, GPR50, GPR61, GPR83, GPX2, GRB7, GRHL2, GRIA1, GRID2IP, GRIK1, GRIN1, GRIN2B, GRIN2D, GRM1, GRM3, GRM5, GRM8, GRP, HAPLN2, HCN1, HCRTR2, HDC, HECW1, HEPACAM, HES5, HHATL, HMGCLL1, HOXD1, HPCA, HPCAL4, HPDL, HRH3, HS3ST2, HS3ST4, HS6ST2, HSD17B6, HTR1E, HTR2B, HTR2C, IAPP, IFITM5, IGSF21, ILDR1, INAVA, INSC, IRS4, IRX1, IRX6, ISL1, ISL2, KBTBD11, KCNA2, KCNB2, KCNC1, KCNC2, KCNIP2, KCNJ10, KCNJ16, KCNJ3, KCNJ4, KCNJ6, KCNJ9, KCNK10, KCNK4, KCNS2, KCTD4, KIF5A, KIRREL3, KLC3, KLHDC7A, KLHL14, KLHL30, KLK5, KLK6, KRT18, KRTCAP3, LAMP5, LCAT, LDB3, LGI2, LGR6, LHB, LHFPL3, LHX3, LHX5, LHX9, LMO3, LNP1, LRIT1, LRRC55, LRRC7, LRRN1, LRRTM2, LRRTM3, LRTM2, LUZP2, LY6H, LYPD6B, MAL, MAPK10, MARCHF4, MARVELD3, MC3R, MED23, MINAR1, MLC1, MMD2, MMEL1, MOG, MYADML2, MYH14, MYO16, MYOZ1, MYRF, NCAN, NECAB1, NEFH, NELL1, NETO1, NEU4, NEUROD4, NEXN, NKAIN2, NKX2-1, NKX2-2, NKX6-1, NKX6-2, NNAT, NPAS1, NPAS3, NPY, NR2E1, NRCAM, NRG3, NRK, NRN1, NRXN3, NSG2, NTNG1, NTS, NTSR1, NTSR2, NWD1, NWD2, OLIG1, OLIG2, OMG, OPALIN, OPCML, OPRK1, OPRL1, OSBP2, OTP, OTX1, OTX2, OXT, P2RX2, P2RY12, PADI1, PADI2, PAPPA2, PAQR6, PAX6, PCDH8, PCP4, PCSK2, PCYT1B, PDIA2, PDYN, PDZD4, PEX5L, PGCKA1, PHACTR3, PHF24, PHOSPHO1, PHYHIP, PIGR, PIGZ, PIPOX, PITX2, PLA2G4E, PLCD4, PLEKHB1, PLEKHD1, PLK5, PLLP, PLP1, PLPPR1, PLPPR4, PLXDC1, PLXNB3, PMCH, PNOC, POMC, POU1F1, POU3F3, PPFIA4, PPP1R14C, PPP2R2B, PRKCG, PRKG2, PRL, PROM2, PROP1, PRRT2, PRSS12, PRSS8, PTCHD1, PTPN5, PTPRZ1, PVALB, R3HDML, RAB11FIP4, RAB15, RAB25, RAB7B, RAPGEFL1, RASGEF1A, RASL10A, RBFOX1, RBFOX3, RD3, RDH5, RELL2, RGL3, RGR, RGS11, RGS16, RGS6, RGS7, RGS7BP, RGS8, RHOV, RIBC2, ROBO3, RPH3A, RPRML, RSPO2, RTL1, S1PR5, SALL1, SALL3, SCGN, SCN1A, SCN2A, SCNN1B, SCNN1G, SCRG1, SCRT1, SCUBE3, SEC14L5, SGK2, SH3GL2, SH3GL3, SH3TC2, SHISA9, SHOX2, SIX1, SIX3, SIX4, SIX6, SLC12A1, SLC13A3, SLC14A1, SLC16A4, SLC17A6, SLC1A1, SLC1A2, SLC1A3, SLC1A6, SLC22A6, SLC24A3, SLC32A1, SLC35F3, SLC38A3, SLC39A12, SLC4A10, SLC4A4, SLC52A3, SLC5A11, SLC6A1, SLC6A12, SLC6A15, SLC6A20, SLC6A7, SLC7A10, SLC7A11, SLC7A14, SLCO1A2, SLCO1C1, SMIM17, SNX22, SOWAHB, SOX9, SP6, SP9, SPATA18, SPTSSB, SST, SSTR1, SSTR3, STMN4, STXBP6, SUSD4, SV2B, SYNC, SYNDIG1, SYNDIG1L, SYNPO2L, SYNPR, SYT6, TAC1, TACR1, TAFA1, TAFA2, TBX19, TEKT4, TENT5A, TES, TF, TG, TGFBR3L, THSD7B, TINCR, TIPE3, TMC4, TMEM125, TMEM132B, TMEM132D, TMEM196, TMEM215, TMEM255A, TMEM255B, TMEM26, TMEM271, TMEM278, TNNT1, TOX2, TRHDE, TRIM9, TRMT9B, TRO, TRPM8, TSHB, TSPAN1, TTYH1, TUBB4A, UGT8, UROC1, VEPH1, VIP, VIPR2, VIT, VWA2, VWA5B1, VWA7, VWC2, VWC2L, VXN, WFDC2, WNT2, WNT3, WNT7A, WNT7B, WNT8B, WWC1, ZDHHC22, ZIC1, ZIC2, ZIC4, ZMAT4, ZNF385D, ZNF488

Column: Table_1.xlsx-S3-Unnamed_1
Genes (107): ABCC8, ACSBG1, ADAMTS4, ADAMTS8, ADCYAP1, ADORA1, AMZ1, ARC, BFSP1, C1QL3, CABP7, CACNG4, CALCB, CAMKV, CAPN12, CBLN2, CCDC42, CCK, CHDH, CHRM4, CLDN10, CORT, CRACDL, CTXN1, CXCL14, DDC, DLL3, DNAI2, EFNB3, EMX1, FAM131B, FEZF2, FOXG1, GAL, GPR22, GRID1, GRIN2A, HMCN2, HOXA1, HS6ST3, HTR3A, ICAM5, IFITM10, ITPKA, KCNG1, KCNH1, KCNH3, KCNIP1, KCNQ3, KCNV1, KRT25, KRT27, LDLR, LEF1, LHX2, MAG, MCHR1, MGAT5B, MMP17, MPPED1, MS4A10, NDP, NEUROD1, NEUROD2, NEUROD6, NFE2L3, NMUR2, NPHS1, NPTX1, NRGN, NRIP2, NTRK1, NXPH1, OTOF, PDLIM4, POU3F1, PRMT8, RASGRF1, RASGRP1, RASL11A, RDH12, RGS14, RLBP1, RNASE1, RSPO3, RTN4RL2, SDCBP2, SHH, SLC13A5, SLC17A7, SLC25A48, SLC30A8, SLC35D3, SLIT1, SLITRK3, SOD3, SOX10, STUM, TBR1, TH, TMEM132E, TRIM63, TTR, UCMA, VSNL1, VSTM2B, ZNF831

Column: Table_1.xlsx-S3-Unnamed_2
Genes (197): A2M, ABCB1, ACKR5, ADAD2, ADAM7, ADM, AEBP1, AGTR1, AGXT, AHSG, AKR1C1, ALDH1A2, ANPEP, AOX1, AP1M2, AQP1, AQP2, AR, AREG, ART3, ART4, AVPR1A, BANK1, BPI, BSPRY, BTNL9, C1orf116, C4BPA, C5AR2, C7, CA12, CASR, CCBE1, CCL21, CD55, CD79B, CHP2, CHRNA3, CHRNA9, CILP, CKM, CLCF1, CLDN1, CLDN3, CLDN7, CNKSR1, COL15A1, COL6A5, CPN2, CYP11A1, CYP11B2, CYP17A1, CYP21A2, DBH, DEFB1, DNASE1L3, DSP, DUSP2, EHF, ELF3, EMILIN2, EPCAM, ESM1, EXOC3L2, FAM163A, FAM167B, FCN2, FDX1, FFAR4, FNDC1, FOSL1, GATA3, GATA6, GDF5, GNB3, GPC6, GPR143, HAL, HAND2, HEPH, HOXA2, HOXA3, HOXA4, HOXA5, HOXA7, HOXB2, HOXB3, HOXB4, HOXB5, HOXB6, HOXB7, HOXB8, HOXC4, HOXC5, HOXC6, HOXC8, HOXD3, HOXD4, HOXD8, HOXD9, HPD, HPN, HSD11B2, HSD3B1, INHA, INMT, ITIH3, KCNE1, KCNQ1, KDF1, KRT7, KRT8, LAD1, LARGE2, LEPR, LIPG, LLGL2, LRRC15, LRRC39, MAPK13, MARCO, MC2R, MFAP5, MGP, MISP, MPZ, MPZL2, MRAP, MSC, MSX1, MYO7B, MYOZ3, NAGLU, NECTIN4, NMUR1, NR0B2, NR1H4, NR5A1, NTF3, ORM1, OSR2, OVOL2, PAPLN, PAQR5, PDZK1IP1, PERP, PHOX2A, PHOX2B, PI16, PLEKHG6, PNMT, POSTN, PRLR, PTGER3, RAB27A, RAB37, RAB38, RBBP8NL, RBM47, ROR2, S100A12, SACK1F, SCNN1A, SERINC2, SERPINB2, SERPINB7, SERPINE1, SFRP4, SFRP5, SIX2, SLC34A2, SLC38A11, SLC44A4, SLC67A1, SMOC2, SPHK1, SPINK5, SPINT1, STAB2, STAR, STEAP4, SYT8, SYTL4, TBX15, TBX3, TCF21, TFAP2B, TFPI2, TMEM45A, TNFRSF12A, TRIM10, TRIM15, TRIM29, TRPV4, UNC5CL, WFIKKN2, ZP4

Column: Table_1.xlsx-S7-Unnamed_0
Genes (598): AANAT, ABCC8, ABHD12, ABTB2, ABTB3, ACAN, ACBD7, ACER1, ACHE, ACKR1, ACOT7, ACSBG1, ACTC1, ACTN2, ACTRT2, ADA, ADA2, ADAM11, ADAM18, ADAP1, ADCY1, ADCY8, ADCYAP1, ADCYAP1R1, ADGRG1, ADORA1, ADORA2B, ADORA3, ADRA1B, ADRA1D, ADRB2, ADSS1, AGAP2, AIF1, AIF1L, AJAP1, AKAP12, ALDOC, ALOX15B, ALOX5, ALOX5AP, ANKRD24, ANKRD34B, APLN, APLNR, APOD, ARHGAP22, ARHGAP23, ARL11, ARL4C, ARRB1, ASB2, ASCL2, ATP1A4, ATP1B2, B3GAT1, B4GALNT1, BATF3, BCAN, BCAR3, BEAN1, BIN1, BMP7, BOK, C17orf67, C1QL1, C1QL4, C1orf216, C1orf94, CA14, CA6, CA7, CABLES1, CACNA1G, CACNA1I, CACNB4, CACNG4, CACNG5, CADM4, CALM3, CAMK1D, CAMK2A, CAMK2G, CAMKV, CASQ1, CASQ2, CAV2, CBLN2, CCDC136, CCDC9B, CCL17, CCL8, CCN5, CCR10, CCR9, CD19, CD70, CD99L2, CDH23, CDH24, CDKN2D, CDX1, CEND1, CENPT, CH25H, CHDH, CHODL, CHRDL2, CHRM2, CHRNA2, CHRNA4, CHRNA5, CHST1, CHST13, CHST2, CIMIP2A, CLCN2, CLDN19, CLDN5, CLEC19A, CLVS2, CMTM5, CNDP1, CNFN, CNP, CNTNAP1, COL11A2, COLQ, CPLX1, CPLX3, CPNE2, CPNE6, CRHR2, CRX, CRYAB, CRYBA1, CRYBB1, CRYBB2, CSPG4, CST11, CTIF, CXCL14, CYTL1, DAAM2, DACT2, DACT3, DAGLA, DBI, DBNDD2, DBX2, DCST1, DENND5A, DIPK1C, DIRAS2, DLX3, DMBX1, DNM1, DRD5, DSCAML1, DUSP26, E2F7, EBI3, EFCC1, EFHD1, EFR3B, EFS, EGLN3, EIF5A2, ELAVL3, ELFN2, EN1, EN2, ENDOU, ENTPD2, EPHA8, EPN2, EPN3, EPX, ERFE, ERN2, EYA2, FA2H, FABP3, FADS3, FAIM2, FAM131B, FAM163B, FAM168A, FAM178B, FBXO40, FEZ1, FGD2, FGF8, FGFR3, FGFR4, FJX1, FLVCR2, FLYWCH1, FNDC5, FOXB1, FSCN1, FUT7, FZD10, GAL3ST1, GAS7, GBX2, GDF1, GDF10, GDNF, GFAP, GFOD1, GFRA2, GJB1, GJB3, GJB6, GJC2, GLRA1, GLT6D1, GLUL, GP5, GPC2, GPD1, GPER1, GPR17, GPR37L1, GPR62, GPX6, GRID1, GRID2IP, GRIK4, GRIN1, GRIN2A, GRIN2B, GRIN2D, GRINA, GRM4, GRP, GSC2, H2BK1, HAPLN2, HCN2, HEPACAM, HES3, HHIP, HMGCS1, HOXD1, HS3ST4, HS3ST5, HS6ST3, ICAM4, IGSF21, IL2RA, IL34, INSC, IRAG1, IRX1, IRX2, IRX5, IRX6, KCNC1, KCNE5, KCNG4, KCNH5, KCNIP4, KCNJ11, KCNJ9, KCNK13, KCNK4, KCNMB1, KCNN4, KCNQ3, KIF18B, KIF21B, KIRREL2, KIRREL3, KITLG, KLHDC8A, KLHL30, KLK15, KLK4, KLK5, KLK6, KRT3, KRT79, LARP6, LBP, LCAT, LCN9, LDB3, LGI2, LGI3, LGI4, LHX5, LHX9, LIMK1, LINGO1, LMO1, LMOD2, LPAR1, LPAR5, LRRC20, LRRC38, LRRC4B, LRRN2, LRRTM1, LRTM2, LSP1, LTB4R2, LTC4S, LYG2, MAG, MAL, MAP6D1, MARCKSL1, MBP, MCAM, MCF2, METTL21C, MGAT5B, MLC1, MMEL1, MOG, MRAS, MSANTD1, MTUS2, MYADML2, MYBPC1, MYBPHL, MYL2, MYOT, MYOZ1, NAPB, NCAN, NCDN, NCF1, NCOA7, NDP, NDRG1, NDRG2, NDRG4, NEU4, NEXN, NFAM1, NIPAL4, NKD1, NKX2-8, NKX6-1, NKX6-2, NODAL, NOG, NPFFR1, NR2F1, NRIP2, NRN1, NTNG1, NTSR1, NTSR2, NUAK1, NXNL1, OBSCN, OCSTAMP, ODAD3, OLIG1, OLIG2, OPRL1, OSBPL5, OTOS, OTX2, P2RX6, P2RY11, P2RY6, PAGE2B, PAMR1, PANX2, PAPPA, PAQR6, PARVB, PCBP4, PCP4, PCP4L1, PDIA2, PDYN, PEA15, PHACTR3, PHGDH, PHYHIP, PIANP, PIK3CD, PIK3R5, PIP4K2A, PIP5KL1, PLAAT1, PLCB2, PLCB4, PLCH2, PLD4, PLEK, PLEKHD1, PLEKHG3, PLLP, PLPP2, PLPP4, PLXDC1, PLXNA2, PLXNB3, PNOC, PODXL2, PPFIA4, PPP1R14A, PPP1R14C, PPP1R16B, PRMT8, PROK1, PRR5L, PRSS21, PRSS27, PRXL2B, PSD2, PTCHD4, PTGDR2, PTH1R, PTPN5, PVALB, RAB33A, RAB6B, RAB7B, RAMP3, RASAL3, RASD2, RASGEF1C, RASGRF1, RASGRP1, RASGRP2, RBFOX1, RCAN2, RD3L, RFLNA, RFLNB, RGR, RGS11, RGS16, RGS8, RHBDL3, RHEBL1, RIMS3, RLBP1, RNASE1, RND2, RNF157, RNF212B, RPP25, RTKN, RXFP2, S100A3, S1PR5, SALL3, SAPCD2, SAXO5, SCD5, SCN1B, SCN2B, SCRT1, SCRT2, SDC3, SDCBP2, SEC61A2, SELENOW, SEMA4A, SEMA6B, SEPTIN8, SERPINA6, SFXN5, SGCA, SH3TC2, SHANK3, SHD, SHISA4, SHISA9, SHISAL2B, SHMT1, SHOX2, SLC12A3, SLC13A3, SLC13A5, SLC16A8, SLC17A6, SLC18A3, SLC1A4, SLC1A7, SLC20A2, SLC22A23, SLC22A8, SLC24A3, SLC25A48, SLC26A11, SLC2A5, SLC2A6, SLC2A9, SLC32A1, SLC38A3, SLC52A3, SLC5A11, SLC5A9, SLC68A1, SLC6A7, SLC6A9, SLC7A10, SLC9A3, SLCO2B1, SLITRK3, SLITRK6, SMIM32, SMIM5, SMOC1, SMOX, SNORC, SNX22, SOX10, SOX14, SOX6, SOX8, SP9, SPDEF, SPECC1, SPINK14, SPNS2, SPTB, SPTLC3, SRARP, ST8SIA6, STK32B, STMN2, STRC, SUPT5H, SYNDIG1L, SYNJ2, SYNPO2L, SYT2, SYT3, SYT9, TAFA5, TAGAP, TBKBP1, TBX1, TCF7L2, TEX28, TFAP2E, THRSP, THSD1, TIFAB, TKTL1, TMC3, TMEM132E, TMEM163, TMEM171, TMEM178A, TMEM240, TMEM278, TMPRSS13, TNFRSF21, TNNI1, TNNT1, TP53TG5, TPGS2, TREM2, TRPC3, TRPM2, TRPV2, TRPV3, TSPAN32, TTC9B, TTR, TUBA4A, TUBB4A, TULP1, UBE2QL1, ULK2, UNCX, UROC1, VAV3, VGLL2, VIPR2, VSIR, VSNL1, VSTM2B, VWA1, VWCE, WNT3, WNT7A, WNT7B, ZC3H12D, ZDHHC14, ZDHHC22, ZDHHC9, ZIC1, ZIC2, ZNF385B, ZNF804B

Column: Table_1.xlsx-S7-Unnamed_1
Genes (476): ABAT, ABCA12, ABHD3, ABI2, ABI3BP, ADAMTS19, ADGRB3, ADRA1A, AGMO, AK4, AK5, AK7, ANKRD34C, ANKRD66, ANKS1B, ANLN, ANO3, ANO4, ANXA13, APBB1IP, AQP4, AQP6, ARAP2, ARHGEF26, ARMC3, ARSB, ASPA, ATL1, ATP10B, ATP2B4, ATRNL1, BARHL2, BBOX1, BDNF, BEND6, BEST2, BIN2, BMP5, BRINP3, BTBD3, BTG4, BTN1A1, C10orf90, C11orf97, C20orf202, C2orf80, C3orf80, CA10, CA2, CACNA2D3, CACNG2, CADM2, CALCR, CAMK2D, CAMK4, CAP2, CBLN1, CBLN4, CCDC146, CCDC177, CCDC190, CCDC85A, CCNO, CD38, CDH13, CDH20, CDH8, CDK15, CELF4, CENPP, CFAP100, CFAP161, CFAP221, CHAT, CHL1, CHRM5, CIMIP4, CIT, CNKSR2, CNMD, CNNM1, CNR1, CNTN6, COCH, COL25A1, CPS1, CRACD, CRB1, CSMD1, CSTA, CTNNA3, CX3CR1, CYFIP2, CYP19A1, CYRIA, DCDC2, DLG2, DNAAF9, DNAI1, DNAJA4, DNAJC6, DOCK3, DOCK4, DPYSL2, DRC11, DRD1, DRP2, DTHD1, DYNC1I1, DZANK1, ECEL1, EDIL3, EFHB, ELAVL2, ELOVL2, ENOX1, EPHA4, EPHA5, EPHA6, EPHA7, EPHB1, ERC2, ERMN, ESYT3, ETNPPL, F13B, FABP7, FAM135B, FAM184B, FCGR1A, FCRL1, FGF1, FIBIN, FILIP1, FLT3, FNBP1, FRMD5, FRMPD3, FUT9, GAB1, GABBR2, GABRA1, GABRA2, GABRA3, GABRA4, GABRA5, GABRB1, GABRB2, GAD1, GAD2, GALNTL5, GAP43, GATM, GCLC, GDA, GFPT2, GJA1, GLDN, GLRA2, GLRB, GMNC, GNAL, GNG8, GPC5, GPM6A, GPM6B, GPR139, GPR155, GPR179, GPR19, GPR26, GPR37, GPR75, GPR88, GREM1, GRIA1, GRIA2, GRIA4, GRIN3A, GRM1, GRM3, GRM5, GRM7, GRM8, GSDME, GSTM3, GYG1, HAPLN1, HCRTR2, HMGCLL1, HOATZ, HPCAL4, HPGD, HS6ST2, HSBP1L1, HSD17B6, HSPA12A, HTR1B, HTR1E, HTR2C, HTR7, IAPP, IFITM5, IGSF11, IL17RB, IL1RAPL2, IQCH, IQCJ, JAKMIP1, KBTBD12, KCNA2, KCNA3, KCNAB1, KCNC2, KCND2, KCND3, KCNJ10, KCNJ13, KCNJ16, KCNJ2, KCNK10, KCNS2, KCTD4, KCTD8, KHDRBS2, KIAA2012, KIF1B, KIF5A, KIF5C, KIT, KLHL40, LAMP5, LHFPL3, LHX1, LIX1, LRFN5, LRRC55, LRRC7, LRRC71, LRRN1, LRRTM2, LRRTM3, LRTM1, MAEL, MAP1B, MAP2K4, MAP3K19, MAPK10, MCTP1, MDH1B, MEI4, MEP1B, MINAR1, MKRN3, MKX, MLLT11, MOB3B, MRO, MSANTD3-TMEFF1, MSTN, MTHFD1L, MTURN, MYH15, MYO3B, MYOM1, MYRIP, MYT1L, NAV3, NCAM1, NDST4, NECAB1, NEFH, NEFL, NELL1, NETO1, NGB, NHLH2, NKAIN2, NKIRAS1, NLGN1, NMBR, NOVA1, NPAS3, NPY5R, NR2E1, NRG3, NRXN3, NSF, NT5C1A, NTM, NTRK2, NWD1, NXPH1, NXPH2, OMG, OOSP3, OPALIN, OPCML, OSBPL1A, OTC, OTOP1, OXTR, P2RX7, PADI1, PAK1, PCDH9, PCSK2, PDE4B, PDE4DIP, PFN2, PHYHIPL, PIPOX, PKD1L2, PKD2L1, PKP4, PLA1A, PLCB1, PLP1, PLPPR1, PLPPR5, PLSCR5, PMP2, PNMA2, POPDC1, POPDC3, POU2AF2, POU3F3, POU3F4, PPFIA2, PPP1R3C, PPP3R1, PPP4R4, PRKCB, PRKCQ, PRLHR, PROKR1, PROKR2, PRSS54, PSAT1, PSD3, PTHLH, PTN, PTPRO, PTPRT, PTPRZ1, RALYL, RAPGEF5, RASSF4, REPS2, RGS10, RGS13, RGS22, RGS4, RGS7, RHCE, RHOU, RIBC2, RIMS1, RNF182, RRAGD, RTN1, RXFP1, RYR3, SACS, SCD, SCN11A, SCN1A, SCN8A, SCRG1, SEMA3E, SEMA5A, SEPTIN11, SERPINE2, SERPINI2, SGIP1, SGK2, SH3GL3, SI, SIPA1L2, SIRPB2, SLAIN1, SLC14A1, SLC15A2, SLC16A14, SLC16A4, SLC16A6, SLC17A8, SLC19A3, SLC1A1, SLC1A2, SLC1A3, SLC24A2, SLC35F1, SLC39A12, SLC44A1, SLC44A5, SLC4A10, SLC4A5, SLC6A1, SLC8A3, SLC9A6, SLCO1A2, SLITRK1, SLITRK2, SLITRK4, SLITRK5, SMIM17, SMIM18, SNAP25, SNCA, SNCG, SNX10, SORCS3, SOX21, SPARCL1, SPATA18, SPHKAP, SPRY3, SPX, SRD5A2, SST, ST6GALNAC5, STAT4, STRIP2, STXBP6, SV2B, SYNC, SYNJ1, SYNPR, SYT1, SYT11, SYT6, TAC1, TAFA1, TAFA2, TECTB, TEKT3, TEKTL1, TF, TIPE3, TMC7, TMEM117, TMEM132D, TMEM144, TMEM196, TMEM215, TMEM232, TMEM26, TMOD2, TMPRSS11F, TNIK, TRIM36, TRPC6, TRPM1, TRPM8, TSNAXIP1, UGT8, UNC13C, USP54, VIT, VSTM2A, VWC2L, VXN, WDR49, WNT2, WNT8A, ZBTB18, ZFPM2, ZIC3, ZIC4, ZIC5, ZMAT4, ZNF365, ZNF385D, ZNF488, ZNF804A

Column: Table_1.xlsx-S7-Unnamed_2
Genes (230): ACKR4, ACOX2, ADAMTS5, ADAMTS8, ADAMTS9, ADPRH, AGA, ALDH1A2, ALOXE3, ANTXR1, ANTXR2, ARC, ARHGAP28, ARMC12, ARRDC4, ATP8B1, BTD, C1QL3, C1QTNF7, C4orf46, C9orf152, CASR, CAVIN2, CCDC39, CCDC80, CCL11, CCR6, CCT8L2, CD244, CD27, CDCA7L, CDH15, CHEK1, CHGB, CHRD, CLEC7A, CLIC5, COL28A1, COL4A4, COL8A2, CPQ, CRYBG1, CXCR4, CYP4B1, DACH1, DACH2, DAO, DLX2, DNAJB9, DPYD, DSCC1, DSP, DTL, DUOXA1, DUSP4, DUSP5, DUSP9, EDAR, EGR2, EGR3, EMID1, EMP1, ENTPD7, EOMES, ETV1, F2R, FAM110C, FAM114A1, FAT2, FBN1, FCRL3, FGG, FICD, FKBP5, FMO1, FNDC3B, FREM2, FRZB, FZD5, GCNT3, GFRAL, GGCX, GHR, GHSR, GLA, GLP2R, GLT8D1, GNAT1, GNG13, GNS, GP2, GRB14, GUF1, HEPH, HEXB, HGD, HGF, HSD17B2, IFIH1, IFNLR1, IL12RB2, IL18R1, INTS13, INTS6L, IQGAP1, ITGA2, ITGA4, KCNJ15, KCNN2, KDELR3, KEL, KIF12, KLF14, KLF5, KNG1, KRT8, LAMC2, LARGE1, LHX6, LRBA, LTBP1, MAMSTR, MBNL3, MEST, METTL24, MME, MORC4, MOXD1, MPZL2, MSRB3, MT4, MTHFD2, MYCN, MYO18B, NAALADL2, NECTIN4, NGFR, NIPAL1, NMUR2, NPTX1, NR4A3, NTF3, OMA1, OPRD1, OSMR, OXCT1, PADI6, PAH, PAPPA2, PAPSS2, PARPBP, PATJ, PAX7, PDE2A, PDE5A, PDIA3, PECAM1, PERP, PI4K2B, PIRT, PLAGL1, PLPP5, PLSCR1, POU3F1, PRLR, PROSER2, PRRC1, PRRG4, PRSS35, PTGER4, RAB27A, RASAL1, RFX6, RGS2, RHCG, RNF149, RPL22L1, RPL7, RPN2, RRBP1, RSPO3, RTN4RL2, SAPCD1, SCTR, SEC24D, SFT2D2, SH2D2A, SIDT1, SINHCAF, SLC16A12, SLC24A1, SLC25A23, SLC38A11, SLC6A14, SLCO5A1, SMC4, SMIM28, SMPDL3B, SNTB1, SNTB2, SPCS3, SPP1, SPRY1, STAC2, SULF1, SVEP1, SYTL4, TAF1D, TAMALIN, TBC1D8B, TBX20, TC2N, TENT5A, TENT5C, TEX9, TGFBR2, TGFBR3, TIGD4, TMC1, TMEM154, TMEM39A, TMEM61, TNFRSF17, TPO, TSPO2, TXNIP, TYMS, UNC5CL, UPK1B, VIM

Column: Table_1.xlsx-S7-Unnamed_3
Genes (519): A2M, ABCC3, ACKR2, ACKR5, ACP5, ACSM4, ACTA2, ADAD2, ADAM7, ADAMTS1, ADAMTS12, ADAMTSL1, ADIPOQ, ADM, AFP, AGMAT, AGTR1, AGXT, AHR, AHSG, AIPL1, AKR1C2, ALAS1, ALDH1A3, ALDH2, ALDOB, AMBP, ANGPTL4, ANKRD22, ANPEP, AOX1, APOA2, APOA4, APOH, APOOL, AQP2, AREG, ARFIP1, ART3, ART4, ASB10, ATF3, ATP8B3, AVPR1A, B4GALT1, BAG3, BANK1, BCAT2, BCKDHB, BCL3, BDKRB1, BMP2, BPI, BTNL9, C14orf180, C19orf85, C1QTNF1, C4BPA, C5AR2, C5orf58, C7, C9, CA12, CCBE1, CCDC42, CCL2, CCL21, CCL26, CCN4, CCNB3, CD163, CD209, CD28, CD300C, CD40LG, CD96, CDK5RAP2, CEBPB, CES1, CHMP4C, CHP2, CHRNA3, CHRNA9, CIB4, CILP, CITED1, CKM, CLDN1, CLDN14, COBLL1, COL12A1, COL14A1, COL6A5, COMMD6, CPED1, CPN2, CREM, CRYBG2, CST7, CTSC, CTSL, CXCL10, CXCL2, CXCL9, CXCR3, CXCR6, CYB5B, CYP11A1, CYP17A1, CYP1B1, CYP21A2, CYP27B1, CYTIP, DAB2, DBH, DCN, DDC, DICER1, DLG5, DLL3, DNASE1L3, DPP4, DPYS, DRGX, DUSP16, ECM1, EDNRB, EDRF1, EFNB2, EGFLAM, EHF, EMCN, EMILIN2, ENPP2, EPSTI1, ERP27, ERP44, EXOC3L1, F10, F2RL2, F8, FAH, FAM162B, FAM180A, FAM89A, FAP, FBLN5, FBP1, FBP2, FCN2, FDX1, FDXR, FEN1, FETUB, FEV, FGF22, FGF9, FHIT, FMO4, FOSL1, FOXD2, FOXD3, FOXL1, FYCO1, GADD45A, GAL, GALNT12, GATA4, GATA6, GC, GCH1, GCKR, GDF15, GDF5, GPC6, GPR18, GPR183, GPRC5A, GPX3, GPX7, GPX8, GSTA1, GSTO1, GUCA1B, GZMK, H1-3, HAL, HAND1, HAND2, HAS3, HFE, HLA-DOB, HMCN2, HOXA1, HOXA2, HOXA3, HOXA5, HOXA7, HOXB2, HOXB3, HOXB4, HOXB5, HOXB6, HOXB7, HOXB8, HOXB9, HOXD3, HOXD4, HOXD8, HOXD9, HPD, HPX, HRG, HS3ST3A1, HS3ST3B1, HSD11B2, HSF4, HSPB1, HSPB3, HSPD1, HSPE1, ICOS, IDO1, IER3, IGSF10, IL11, IL13RA2, IL15, IL20RA, IL7, INHA, INHBA, INS, INSL3, INSM2, INSRR, IP6K3, IQGAP2, IRF4, IRF6, IRS1, ISG20, ITGA1, ITGA11, ITGB3, ITGBL1, ITIH1, ITIH3, ITPRIPL2, IYD, JSRP1, KANK4, KCNK3, KCNQ1, KIF14, KLRK1, LACTB, LAMB1, LDHD, LDLR, LDLRAP1, LEPR, LHFPL1, LIF, LIPA, LIPG, LIPH, LOXL4, LPL, LRRC15, LRRC39, LRRC70, LTBP2, LY6D, LYVE1, MAB21L1, MAB21L2, MAMDC2, MAN1A1, MARCO, MAST4, MATN3, MBL2, MC2R, MCC, MCMDC2, MDFI, MEIKIN, MEIS1, MEOX1, MFAP5, MGAM, MGARP, MINDY4B, MLKL, MMP19, MMRN1, MPZ, MRC1, MS4A10, MTFR1, MTFR2, MYBPC3, MYC, MYL9, MYO7A, MYO7B, MYOZ3, NAALAD2, NDNF, NEIL3, NFIL3, NIBAN1, NKX3-2, NMUR1, NOXO1, NPR1, NR0B2, NR1H4, NR5A1, NR5A2, NR6A1, NRP1, NTRK1, NUF2, NUPR1, ODAPH, OMD, OSBPL3, OSGIN1, OSR2, P2RY10, P3H2, PABPC1, PABPC4, PAGE4, PAQR5, PARP3, PBX3, PCK1, PDCD1, PENK, PGLYRP2, PHEX, PHOX2A, PHOX2B, PI15, PI16, PIGA, PLA2G4F, PLB1, PLG, PLTP, PNMT, PODNL1, PON1, POPDC2, POSTN, POU2AF3, PPBP, PPP1R3B, PRDM6, PRDX3, PRKAG3, PROC, PRR16, PTGER1, PTGER3, PTGES3L, PTGIR, PTPN6, PTPRQ, QPCT, RAB37, RAB44, RASL11A, RBKS, RBM47, RBMS1, RDH12, REL, RERG, RESF1, RHBG, RIN3, RIPOR3, RNASE12, RNF150, RNF17, RNFT1, ROR1, RP2, RPS4X, S100A12, S1PR4, SACK1C, SACK1G, SAMD9, SAT1, SCARB1, SCART1, SCN10A, SEMA3C, SEMA3F, SEPTIN12, SERPINA1, SERPINA4, SERPINB10, SERPINB2, SERPINB7, SERPINB8, SERPINC1, SERPIND1, SERPINE1, SFMBT2, SFRP5, SHISA3, SIT1, SLAMF6, SLAMF7, SLAMF9, SLC11A1, SLC16A10, SLC18A1, SLC22A1, SLC22A4, SLC25A15, SLC25A39, SLC28A1, SLC30A8, SLC34A2, SLC35D3, SLC35F5, SLC46A3, SLC47A1, SLC4A1, SLC67A1, SLC6A2, SLC6A4, SLC6A5, SLCO3A1, SMIM9, SMOC2, SMYD1, SNAI2, SOAT1, SOD3, SPINK5, SPINK6, SRPX2, SSUH2, STAR, STC2, STEAP4, SUCNR1, SYT8, TAGLN, TAT, TBX3, TCEA3, TCF23, TCF24, TCF7, TFAP2B, TFPI, TFPI2, TGFB3, TGM5, TH, THBS1, TICAM1, TIFA, TIMD4, TLX2, TLX3, TM4SF1, TM4SF18, TMEM205, TMEM52B, TNC, TNFAIP3, TNP2, TOB1, TOMM20L, TOR1AIP2, TPST2, TRAF3IP2, TRAT1, TRIB3, TRIM10, TRIM15, TRIM25, TRIM40, TRIM71, TSPAN12, TSPAN18, TUBAL3, UBASH3A, ULBP1, UPB1, UPK2, VEGFC, VEGFD, VPREB1, VRTN, VWA5B2, WFDC1, WFIKKN2, WT1, XCL1, XCR1, XIRP1, YBX3, ZBP1, ZBTB7C, ZNF503, ZNF711, ZP4, ZPLD1

Column: Table_1.xlsx-S7-Unnamed_4
Genes (544): ABCD2, ABHD12B, ACVR1C, ADAM22, ADAM28, ADAMTS20, ADGRB2, ADGRF4, ADRA2C, AGAP3, AGRP, AKAP6, ALKAL2, AMELY, ANKFN1, ANKRD13B, ANKRD33B, AQP3, ARHGAP12, ARHGAP20, ARHGAP26, ARHGAP33, ARX, ASCL5, ATOH1, ATP12A, ATP2A1, ATP6V1A, ATP8A1, ATP8B4, AVP, B3GALT2, BAIAP2, BAIAP2L2, BARHL1, BCAS1, BCL11A, BCL11B, BFSP1, BMPR1B, BPIFA2, BPIFB2, BPIFB3, BRS3, BSX, BTK, C10orf105, C1QL2, C1QTNF8, C2orf66, CA11, CABP7, CACNA1E, CACNA1S, CAPN3, CARNS1, CARTPT, CASP1, CATSPER1, CAVIN4, CBFA2T3, CCDC159, CCDC85B, CCK, CCP110, CCR5, CD200, CD53, CD80, CD84, CDCA7, CDH18, CDK19, CELF5, CFAP144, CFAP157, CFAP65, CHRM4, CIMIP1, CKAP5, CLASP2, CLRN3, CLSTN2, CLVS1, CNRIP1, CNTN1, COMP, CORT, CPLX2, CPNE4, CRACDL, CREG2, CRH, CRHBP, CRTC1, CRYM, CRYZL1, CSMD3, CSRP2, CTTNBP2, CYP26A1, CYP26B1, CYP2W1, CYP4F22, DBN1, DCAF12L2, DCDC2B, DCT, DCUN1D4, DDN, DEPDC1B, DGKG, DGKK, DIO3, DIPK1A, DLGAP2, DLX1, DLX5, DLX6, DMRT2, DMRT3, DMRTA2, DNAI2, DNAJB13, DNAJC5B, DNALI1, DOC2A, DOCK10, DOCK8, DOCK9, DPEP3, DPF1, DPP10, DRAXIN, DRC5, DYRK4, EBF2, EBF3, EBF4, EDDM13, EEIG2, EGR4, ELAVL4, ELF5, ELFN1, EMX1, EMX2, ENC1, EPB41L2, EPS15, ERBB4, EREG, F5, FAM131A, FAM216B, FAM237A, FAM81A, FATE1, FBXL18, FEZF1, FEZF2, FGF5, FHL5, FIBCD1, FMNL2, FOXA1, FOXG1, FOXJ1, FOXN2, FYB1, GABRG1, GABRG2, GABRQ, GALNT17, GFY, GHRH, GJB5, GJC3, GLUD1, GNGT1, GNRH1, GPAM, GPLD1, GPR149, GPR15, GPR150, GPR34, GPR50, GPR52, GPR68, GPRIN1, GPSM2, GREM2, GRID2, GSDMA, GSDMB, GSX1, GSX2, GUCA1A, HCN1, HCRT, HCRTR1, HDC, HMGCS2, HMX2, HMX3, HPCA, HPSE, HPSE2, HRH2, HS3ST2, HTR2A, HTR3A, HTR4, ICAM5, IL1A, IL1RAPL1, IL36R, INKA2, INPP5F, INSYN2A, IQSEC2, IRGC, ISLR2, JPH4, KBTBD11, KCNG1, KCNG2, KCNG3, KCNH3, KCNIP3, KCNJ4, KCNMB4, KCNQ5, KCNS1, KCNV1, KCTD13, KHDRBS3, KIFAP3, KIFC2, KISS1, KLHL13, KLHL14, KLHL25, KLHL4, KLK8, KREMEN2, KRT2, KRT25, KRT27, KRT36, KRT40, KRT74, KRT77, KRT78, KYNU, LDHA, LDLRAD4, LHX2, LIMD2, LIN28B, LINGO3, LKAAEAR1, LMO7, LMX1B, LNP1, LPAR3, LPCAT2, LRP1B, LRRC10B, LRRC36, LUZP2, LY75, LZTS1, LZTS3, MACROD2, MAN2B2, MAP2, MAS1, MATK, MC4R, MC5R, MDFIC2, MDGA1, MGAT4D, MICAL2, MIGA1, MILR1, MLIP, MMP17, MMP3, MPO, MPP3, MPPED1, MROH2A, MYCL, MYH13, MYOD1, NAP1L5, NCAM2, NECAB3, NETO2, NEURL1, NEUROD1, NEUROD2, NEUROD6, NEUROG2, NFASC, NFE2L3, NGEF, NIPA1, NKAIN4, NKX2-4, NLRP12, NLRP3, NME9, NMU, NOS1, NPFFR2, NPHS1, NPL, NPVF, NPY, NRGN, NRK, NSG2, NSMF, NTNG2, NTRK3, NTS, NXNL2, OLFM3, OLFM4, ONECUT1, ONECUT3, OPRM1, OPTC, OTOF, OTOG, OTP, OVGP1, OVOL2, OXT, P2RY12, P2RY13, PABPC1L, PAK6, PALM, PCDH1, PDE1A, PDE3B, PEAK3, PGA5, PHACTR1, PHF24, PIDD1, PIK3CG, PIP5K1C, PKIA, PKP1, PLA2R1, PLCH1, PLCL1, PLEKHG4, PLPPR4, PLXNA4, PLXNC1, PMCH, PNCK, PNLDC1, PNLIP, PPA1, PPEF1, PPM1K, PPP1R12B, PPP1R1C, PPP1R9B, PRDM12, PRDM13, PRDM16, PRDM8, PRKACB, PRR32, PRR7, PRSS12, PRSS2, PRTFDC1, PSD, PTBP2, PTCHD1, PTGFR, PTGS2, PTH, PTH2, PTPRC, PTPRD, PTX3, QKI, QRFP, QRFPR, RAB9B, RABGAP1L, RAP1GDS1, RAP2A, RASL10A, RASSF9, RBM11, RCVRN, REM2, RFTN2, RGS14, RNF13, RNF141, ROBO3, RPRML, RSPH1, RSPO2, RTL1, S100A5, SC5D, SCN2A, SCN3B, SCN5A, SDR16C5, SEBOX, SEC14L5, SEMA3D, SFTPA1, SFTPD, SGTB, SHANK2, SIM1, SIM2, SKOR2, SLC13A2, SLC17A7, SLC22A12, SLC22A16, SLC24A4, SLC25A22, SLC26A5, SLC27A2, SLC30A3, SLC36A1, SLC36A2, SLC36A3, SLC39A10, SLC4A4, SLC4A9, SLC5A5, SLC60A1, SLC6A3, SLC7A11, SLC7A3, SLC8A2, SLC9A5, SLCO1C1, SLN, SMPD3, SNAI3, SOWAHA, SOX11, SP8, SPTBN2, SQLE, SSTR1, SSTR2, ST6GALNAC3, STK26, STRN, STUM, STX1A, SULT2A1, SYN2, SYNGAP1, SYNGR4, SYNPO, SYT17, TAC3, TACR1, TAF7L, TASL, TBATA, TBC1D12, TBR1, TBX4, TBX5, TDRD1, TENM2, TEX11, TFAP2C, TFAP2D, TG, THPO, THSD7A, TIGIT, TLR6, TMC2, TMEM114, TMEM156, TMEM255A, TMEM47, TMEM71, TNFSF15, TNNT2, TRAK2, TREH, TRH, TRIM46, TRIM50, TRIM59, TRIM63, TSHR, TTBK2, TTC33, TTC34, TTC9, TTLL7, TTLL9, TYRO3, UNC5A, VAX1, VAX2, VCAN, VIP, VIPR1, VOPP1, VSIG8, VSTM2L, VWA5A, WDR38, WDR47, WDR93, WIPF3, WNT16, WNT9A, WNT9B, WSCD2, XKRX, XYLT1, YPEL1, ZDHHC15, ZNF831, ZSWIM2
